Paper: PMC5766989
Gene lists read by software from the paper's tables and supplementary files (Rummagene). Names were converted to human gene symbols, whatever the organism studied; row order is not kept.

Column: 13104_2018_3126_MOESM1_ESM.xlsx-Gene_List_196-GENE_LIST; 13104_2018_3126_MOESM1_ESM.xlsx-miRWalk2_miR-target_interaction-Gene; 13104_2018_3126_MOESM1_ESM.xlsx-Validated_Target_Citations-Citations_for_miRWalk2_0-derived_experimentally_validated_miRNA-mRNA_interactions; 13104_2018_3126_MOESM5_ESM.csv--Gene
Caption: with overlapping membership in canonical KEGG pathways of interest were selected [20]. These included hsa048**1**  Additional file 1: Table S1. Citation data for miRWalk2.0-derived experimentally validated miRNA-mRNA interactions
Genes (196): HSPA1A SRC PPP2R1A EPB41L1 PARD3 PDGFRA PIK3CA ROCK2 BAD ACTG1 MRAS ACTN4 IQGAP1 SPTAN1 TCF7L2 WASF2 MAGI3 YES1 CLDN23 CXCR4 MYH10 PALS1 AKT2 PSEN1 HSPA1B PPP1CB DIAPH1 TCF7 CCND1 DVL2 TGFB2 CGN CTNNA1 MYL12A APC ADAM9 BCAR1 ITGB4 CYFIP2 CLDN4 FYN ASH1L PPP1CA DOCK1 TCF7L1 CREBBP PPP2CA RAC1 PRKCI PTK2 PPP2R2A ERBB2 BAIAP2 CLDN7 ROCK1 ITGA7 CRKL GNAI2 OCLN CSNK1A1 JAM2 RAC2 KRAS EXOC3 ZEB1 RRAS AXIN1 YBX3 ITGA4 CASK PIK3CG TGFB1 CFL1 MYH9 GSK3B ITGA5 CTBP1 PAK4 BRAF PDCD4 MYH11 JUN EXOC4 SPRY2 ITGAV ITGA1 NLK TJP2 SOS2 PIK3R3 DVL1 SYMPK MAPK3 DVL3 WASF1 PRKCA PDGFD PATJ EGFR GNAI1 PDGFC APC2 PIK3R1 HCLS1 TJP3 WASL MYC AKT3 PPP2R1B PIK3CD MYLK MAPK10 PDGFRB EPB41L3 RAC3 VAPA CTTN CDK4 AXIN2 ACTN1 CTBP2 PIK3R2 GSTM3 HRAS CSNK2A1 BCL2 IL1R2 PAK2 BHLHE40 RHOA PPP1CC MAPK8 DNMT3A ITGB5 PIK3CB F11R CRK ARAF VAV2 IL1R1 EPB41L2 IGF1R MYL9 PPP2CB LLGL2 TJP1 ITGB1 ITGA3 CCND3 RAB13 ITGA6 FGFR1 MYL12B NRAS PTEN MAPK7 VCL CTNNB1 VAV3 SMAD2 FN1 PRKCB ACTB EPB41 MAGI1 PXN RAF1 RRAS2 SMAD4 MET PPP1R12A EP300 MYH14 AFDN AKT1 PPP2R2D CSNK2A2 MAPK1 LYZ LEF1 DIAPH3 CCND2 PRKCD PDGFA IRS1 SMAD3 SOS1 MAPK9 PAK1 GNAI3 TP53 HSPA8 CRB3 CDC42 MAP2K1 MAP3K7

Column: 13104_2018_3126_MOESM1_ESM.xlsx-Validated_Target_Citations-Unnamed_1
Genes (199): DOCK1 GNAI3 AKT2 ITGA4 CLDN23 EPB41L2 PPP2R1B TJP3 CYFIP2 PPP1CC BAD ITGB1 ITGA5 SOS1 ASH1L CRB3 ITGA3 AKT1 AFDN MYL12A DIAPH1 CLDN7 PIK3CD KRAS TCF7L1 DNMT3A JAM2 IL1R1 PTEN IGF1R LEF1 VCL NLK WASL CSNK1A1 ACTG1 EPB41 ROCK2 BHLHE40 CFL1 CTNNB1 BCAR1 CSNK2A2 PIK3R1 APC2 TGFB1 CTBP1 AXIN1 CASK PPP2CB MAPK1 TGFB2 FYN PPP2CA CTTN ITGAV DVL3 PDGFC EGFR DVL1 ZEB1 BRAF ACTN1 RAF1 ACTN4 PIK3CB PATJ LYZ PIK3R3 CSNK2A1 MAGI1 ROCK1 YES1 PPP2R1A CDX2 MYH11 PPP2R2D ADAM9 MAP3K7 MYC IQGAP1 PPP2R2A RHOA DVL2 PIK3CG EXOC4 CTNNA1 CXCR4 PPP1CB HSPA1B SRC PAK1 HRAS GSTM3 SPRY2 NRAS RAC3 PAK2 VAPA PRKCI WASF2 MAP2K1 HCLS1 HSPA8 MAGI3 APC LLGL2 IL1R2 MYL9 SMAD2 RRAS TCF7L2 SYMPK PSEN1 GNAI1 AKT3 ITGB5 MAPK3 PIK3R2 OCLN VAV2 CGN F11R GSK3B EP300 MYH10 RAB13 CREBBP MAPK9 EPB41L3 PAK4 DIAPH3 PPP1CA MYLK SOS2 VAV3 MET TJP2 MRAS ACTB PDGFRA CCND1 BAIAP2 SMAD4 CRK EPB41L1 MYH9 PALS1 ITGA1 PIK3CA HSPA1A PDGFA ITGA7 PRKCB PDGFD TJP1 BCL2 TP53 FGFR1 MAPK8 PDGFRB CCND3 IRS1 WASF1 ITGA6 CTBP2 MAPK10 ITGB4 MYH14 PARD3 CRKL YBX3 MYL12B CLTC SPTAN1 CDK4 FN1 MAPK7 PXN CCND2 RRAS2 JUN RAC2 RAC1 AXIN2 EXOC3 PRKCA TCF7 SMAD3 CLDN4 PTK2 GNAI2 PPP1R12A PDCD4 ERBB2 CDC42 PRKCD ARAF PRKAA1

Column: 13104_2018_3126_MOESM6_ESM.csv--Gene
Caption: numbers equal to shared, targeting miRNAs between two genes, or nodes (See Additional file **6**)  Additional file 6. R-input, Fig3c subset adjacency list. A subset of the MiRWalk_Trimmed.csv adjacency list, used to derive the graph plot displayed in Fig. 3c
Genes (5): CCND2 IGF1R CRK MYC CCND1

Column: 13104_2018_Article_3126.nxml--Gene_symbol
Caption: The network contains **1**  Pathway membership for selected network genesShared targeting miRNAsCCND1CCND2CRKIGF1RMYCNetwork centralityAKT1ACTBACTG1CTNNB1MPP5VAV3
Genes (11): CTNNB1 CCND2 ACTG1 AKT1 VAV3 CCND1 PALS1 IGF1R CRK MYC ACTB
